Paper: PMC11154126 (part 1 of 2)
Source: Rummagene, which extracts columns of genes from supplementary tables. Genes are given as human symbols even where the study used another organism, and not in the table's order.

Column: mmc1.xlsx-BLCA-Genes
Genes (57): DDB1, ATRN, TSLIG2, ITSN1, AGL, NCOR1, DICER1, TTC5, USP48, AARSD1, PIGV, PARD3, DCUN1D1, XPO7, TPR, HECTD1, MAGI3, TNRC18, KIF16B, FASN, PPME1, RNF40, ACLY, NCKAP1, KLHDC10, L2HGDH, ZNF644, UBE4B, EDEM3, CSNK2A1, AHCYL1, DOCK7, GSK3B, DFFA, SLC35F5, ACAP2, ZKSCAN2, TAF1B, EXTL2, DDOST, PCYOX1, ANKRD13C, EPN2, MFSD11, ST13, ACACA, TRIP11, AHDC1, MAP4K5, PLEKHA8, NKIRAS2, ZZZ3, SUN1, ZC3H13, PEX12, SORT1, SLC25A13

Column: mmc1.xlsx-BRCA-Genes
Genes (10): MBOAT7, TP53I11, DOCK6, CRY1, MYO1D, GRK4, SLC16A2, POFUT2, GNA11, HEYL

Column: mmc1.xlsx-COAD-Genes
Genes (108): HCN3, TAF1, KLHDC4, BAIAP2L1, GABRE, USP21, PLOD3, KLHL12, RABEP2, OR2A7, SNTB1, DVL3, ZNF513, OSBPL2, CYTH2, FRS3, TAS2R5, ZNF638, SUN1, ZNF337, POLM, AMMECR1L, DGKD, NUP214, RGL2, ZNF3, AQP7, DOCK6, MKRN1, CIZ1, NEK8, ANKZF1, ING5, RHBDF1, HSF4, ZBTB12, TSGA10, FKBP9, NRIP2, SPG7, AKAP8L, ARHGEF7, CDK10, ALAD, SLC12A9, PLCG1, DNMT3A, NCK2, IGSF9, LUC7L2, KCNJ14, ABCC10, EXD3, RTKN, MTR, ZNF692, GRAMD1A, TNRC18, MLLT6, ZNF768, PSORS1C1, ZNF785, TRAF5, ANKMY1, WFDC10B, RCOR3, ARHGAP27, GATAD1, MGLL, ZNF514, MCF2L, TMC4, DMPK, GRID2IP, HNF1A, FOXP4, ATF6B, EEPD1, LIME1, MSH5, ZMIZ2, FBXL8, GIGYF1, GARNL3, INTS3, FBXO46, PABPC1L, CDK13, WDR59, SPHK2, RRBP1, RNF32, SSH3, ZBTB37, BLCAP, ZSCAN21, RABL2A, MTHFSD, DDAH2, CACNB3, RAB17, COX19, LPIN3, USP40, ADCY6, CUX1, DCAF8, TMEM184A

Column: mmc1.xlsx-HNSC-Genes
Genes (492): EDC4, TPST1, FZD6, SLC29A1, HNRNPH2, SSR3, SSB, SLC25A13, ZNF639, POMT2, PREP, LRRC8A, GLG1, CSNK2A1, TCP1, ATXN10, LCLAT1, SSRP1, MRPL3, RAB6A, SLC9D1, PIGH, INTS8, TIPRL, SMYD2, RRP15, GMPS, CRKL, PLEKHA3, NOB1, AMZ2, EIF4A2, TMEM185B, CSNK1E, AUP1, MTIF2, RBM12, PRPF4, RLIM, STIP1, NOMO2, MAP1LC3B, DNAJB11, BCL2L2, SUN1, BZW2, TMEM214, ZW10, CMIP, BAIAP2L1, CALU, NAE1, PPP1R2, PNMA1, HOXA1, SNRNP27, UGGT1, DEDD, RARS2, SEC23A, YKT6, EIF4G1, UBE2O, NOL11, YWHAG, DNAAF9, CORO1C, RSPRY1, ARF1, USP5, SRP54, SUMF2, MAP4K4, ATRN, WDR43, OSBP, TSLIG2, VAPB, SLC39A14, CCT4, BBS10, LDAF1, DCAF13, DDOST, PWP1, ECT2, KBTBD6, NFS1, ADAM17, SCYL1, FXR2, SQLE, GAPDH, PGRMC1, MARK2, DYNC1LI2, UTP23, RASAL2, PSMD11, SPG21, ZDHHC8, LAMP1, SLC7A6OS, EHBP1, COG8, MTHFD1L, COG6, RNF187, LRPPRC, MEMO1, SDHC, ADSL, POLR3E, INSIG2, VMA21, NECAP1, NMD3, MYH10, TSLIG3A, TXNDC12, FXR1, BECN1, SUPT3H, CBX1, FKTN, TSN, EIF3B, TGDS, POFUT1, UGGT2, ACBD3, NPC1, POLR2C, LAPTM4A, PSMD7, YWHAE, UNC45A, TRMT61B, CLTC, OTUD6B, STAU1, HDIP1, MOAP1, CIZ1, IWS1, PAK2, PCGF2, DDX54, PHLDB2, GPC1, SLC3A2, STX1A, MXRA7, TERF2, SLC4A1AP, ZC3H18, SLC41A1, GIT1, EIF4B, ACVR1, ASCC2, IRF6, NAT10, TMED4, IGF1R, TCEAL4, QSOX2, COPB2, MLX, COQ10B, LTAP1, NCBP2, MICAL3, MTA1, CLPTM1L, DCUN1D1, HSP90AA1, AZIN1, STK24, MRS2, MORC2, DARS2, DYNC1H1, CYB5R3, VKORC1L1, GATAD1, AGPS, SPIRE1, PRKRA, COPA, C11orf24, C8orf33, STX6, YTHDF1, ABCB9, LRP5, POLG, ENTREP3, ASB3, PAWR, BTBD1, SBDS, MOGS, PTPRA, BFAR, DDR1, RPL7L1, CHMP1B, RNF41, CCT6A, CMTM4, ISG20L2, VPS35, CYTH3, ALG3, RILPL1, JOSD1, TCFL5, RDH11, ABCF1, ERCC3, TPD52L2, RNF40, FKBP14, MPV17, EIF4H, ZDHHC7, RBMS1, KPNA4, MARVELD3, WIPI2, CDC27, YIPF6, RNF7, ARHGEF7, AFG3L2, IPO5, ARMC10, CDR2, MPI, TMEM181, TEX261, MAP7D3, TOP1MT, IRS2, UBE2W, MAFG, SEC61A1, TMED2, URGCP, NUFIP1, TMC7, PRKAB2, ODF2, ITFG1, CDK6, PTDSS1, HSF1, ST7, PHKB, E2F4, GTPBP4, DUSP3, GOT2, THOC5, NIP7, PNO1, RNF10, DKC1, TMEM182, GNAS, PPME1, AMFR, GPRASP2, SMYD5, DLST, CSNK1D, POT1, ATP6V1C1, HERPUD2, CYB5B, MLF2, PDCD10, USP7, KLHL36, PDXDC1, DDX27, PRMT5, EIF2AK1, YEATS2, IRAK1, TERF1, VTA1, INPP5A, FKBP9, PLS3, SND1, ZDHHC9, TMCO1, TARS2, C6orf120, ACLY, PSME3, STT3A, MET, SNW1, SMURF1, NUP93, PPIL4, TOMM20, TAF1A, LONP2, ZFAND3, NSUN2, PTGR1, TSPAN3, CNNM4, GORASP2, ANKRD40, SLC35F5, ZFP1, TMEM9, KIF3C, MRPS22, SEC62, EIF2A, RSRC2, TOR1AIP1, SRRD, ATP11A, SF3B3, NUDT21, RPRD1B, SETD3, DNAJA2, DPF2, PFKM, MTCH1, MAPKAP1, ILF2, MMGT1, TCEAL8, TRAP1, SLC35B2, NQO1, SLC38A10, SEMA4F, USP10, PDIA5, MORF4L2, TBL2, MTRR, OSTC, FTO, CTTN, SERINC3, XPO5, RTKN, PEX19, ZBTB41, B4GALT3, SRP68, HUS1, GABARAPL1, PIGM, RNF26, CSNK2A2, KCTD5, XPO6, TTL, ARCN1, GDE1, XPNPEP3, PIP5K1A, LAPTM4B, PABPC4, TMEM87B, DCTN5, WDR26, SLC41A3, RRN3, FYTTD1, PJA1, DDX18, PMM2, EXOSC6, ZNF12, FUBP3, PDGFA, ADO, CDR2L, CCT5, STRN3, LRP12, CNIH4, HSP90AB1, TES, KLHL7, USP32, TMEM184B, OPA1, M6PR, TBC1D8B, RNF24, USP31, PDIA6, UBE2Q1, UBE2E3, ATF6, DNAJA3, PDGFB, AIG1, TMLHE, FAM199X, CLTCL1, CSRP1, CBFB, EIF3J, DNAJC3, ARL1, STAMBP, HAPSTR1, CLPB, CHORDC1, COPS7A, STAG2, C1D, ST13, CDIPT, ACTR3, TBCCD1, GDI1, ALS2, BCORL1, COMMD2, ZDHHC4, PCID2, CEBPZ, SRPX2, RPAP3, EI24, SMYD3, FLCN, RALB, SLC7A6, PARN, DHX38, DDX10, ASCC1, NKRF, FITM2, TM9SF2, MAGEF1, PON2, PAIP1, AVL9, CCNK, SLC33A1, SYNJ2BP, SMURF2, CCDC86, BBS2, LTBR, NKIRAS2, SMPD4, GOLGA5, NOMO1, COPS2, INF2, KLHL12, DENR, CHAC2, STX3, PSMD2, ZSWIM1, PGM3, ADAT1, POLR2D, STK3, CUL4A, AMMECR1L, ATF1, NONO, RNF139, HIBADH, PHF6, UBAC2, YRDC, LEMD2, TAF6, KDELR2, NUS1

Column: mmc1.xlsx-KIRC-Genes
Genes (15): PCDHGC3, RHBDF1, LAMB1, TIGD5, AMN1, PVR, CDK4, BZW2, MFF, TCEA1, CNPY4, DDX27, GLI3, CALU, RAB22A

Column: mmc1.xlsx-KIRP-Genes
Genes (352): NCOA6, SRC, MCM7, PWP1, GTF3C2, FASN, SLC35E3, ZBTB11, MLF1, HPS3, FOXK2, MBTD1, PLAGL2, B3GNT5, FBXO45, OSGEPL1, TFG, XRCC2, CTCF, TRA2B, CSE1L, ZCCHC3, NCAPD2, HOXC6, MNT, PCGF2, KLHL24, NOB1, HDIP1, DNM1L, RSRC2, ACTL6A, ZNF384, SART3, ATP13A3, METTL6, SRRM2, METAP2, DHX33, NAPB, NALF2, LRRC37B, PHC3, TBC1D20, UTP20, EEA1, GNL3, YEATS4, LARP4, DDX42, UNG, C3orf52, CRCP, TIMELESS, NCBP2, PMM2, SMARCD1, PCNP, PPP1R12A, USP15, POLG2, ASXL1, SUZ12, SMARCE1, ATAD5, ZC3HAV1L, RSRC1, NUFIP2, VSIG10, TAS2R5, PRKCI, CNOT2, ZNF282, CRNKL1, TNPO3, PANK2, XRN1, CALCOCO2, STAG1, GTF2H3, PUS7L, GOSR1, SENP1, YWHAG, FIGNL1, PAWR, MYNN, SENP2, CEP250, BAIAP2, SMARCC2, PIGW, TMTC3, SP4, PAQR4, GEMIN4, AXIN1, PEG10, ZNF212, VPS35, MRPL42, LSG1, SUDS3, MKLN1, FYTTD1, TMEM184A, ASTE1, CCNL1, KPNB1, RNPS1, CASP2, ZNF768, ATF1, CUL1, BAZ2A, RBL1, LRCH3, NAE1, ARMC8, TULP3, RFC5, TMPO, ESF1, ATP11B, SCN8A, CCT6A, DDX55, BTBD3, STARD3NL, ZNF341, TSC22D2, EP400, NOL11, EIF2AK1, HERPUD2, BRAF, PRIM1, MED13, TAF4, GSK3B, VEZT, MCM2, TCFL5, TDG, TM9SF4, TRIM65, DYRK2, ACAP2, GTF2E1, TWF1, MED1, TOPBP1, RASA2, GGNBP2, ZFC3H1, PAK2, PHF12, SKA2, EIF2A, ZNF232, FANCA, BFAR, ZNF107, PALB2, DSN1, ZFHX3, LSM12, ZNF343, KDM5A, SCYL2, IFT81, IQCB1, SRRT, RBM12, ZFP64, ZCCHC8, POLR3E, ZNF26, POLE, ITCH, DIP2B, NLGN3, AFMID, VKORC1L1, ZNF777, DDX27, FBXW8, RPS6KB1, GMPS, NEDD1, PHTF2, BICD1, IFT20, NAA50, ZNF652, EGFR, TASP1, MYO19, DNAJB6, APAF1, BLMH, ZNF138, CSNK2A1, SENP5, RHOT1, NFYB, CALU, COIL, UBFD1, AVL9, NUP205, B4GALT4, PAXIP1, MSL1, YEATS2, GXYLT1, VHL, GOSR2, TMC7, FBRS, CBX1, E4F1, USP36, ZNF92, UBE2V1, UBE2O, RAB22A, PUS7, BZW2, DNAJC7, STX2, STX16, ECT2, CDC27, CLDN15, ZNF639, RNF34, AMZ2, DBF4B, PSMC3IP, CDK17, ARL13B, CPSF6, ZNF764, ALG10, RINT1, ZDHHC17, SLC29A4, ZNF174, TOP1, FXR1, SPAG9, ZNF286A, PSMD12, MAP3K12, TUBD1, TRIM37, DUSP16, NCAPG2, ZBTB39, HIP1, COG1, DVL3, KIF22, RNFT1, TLK2, KCTD13, COPB2, RPAP3, CDK12, JAG1, MSL2, ZNF207, DCUN1D1, FAM133B, RNF24, LRRC58, ZNF217, MYBBP1A, ERGIC2, FUS, ATXN2, KNTC1, DNAJC2, MBD4, NMD3, PRRT2, AEBP2, CBX3, TMEM106B, FN3KRP, KICS2, NUP107, GTF2IRD1, CCDC43, PPP1R3D, CABLES2, ADNP, TMEM41A, DHX36, RFWD3, CCDC77, RBM28, CHD6, NFATC2IP, UNK, HOXB3, XRN2, FAM131A, CHTF18, FNDC3B, RBM19, CSRNP2, CAND1, RIMKLB, BRCA1, ARID2, CASD1, ZNF335, NCOA3, CDK13, MPHOSPH9, PLOD2, NUP85, RAE1, RBBP6, TMEM209, ARFGEF2, KPNA1, ZNF830, TADA2A, TRMT6, MRPL45, SRPK2, CBLL1, LIG3, KRABD5, TTPAL, EIF4A1, CDK2, CLIP1, GIT2, MCM8, HEXIM1, FGFR1OP2, NAA25, SPIRE2, RBM33, SPATS2, SGCE, DHX35, LRP6

Column: mmc1.xlsx-LGG-Genes
Genes (6): STAG3, SIN3B, NDUFA9, AUTS2, RBM12B, CBFA2T2

Column: mmc1.xlsx-LIHC-Genes
Genes (499): RBM12B, NANP, ZNF8, CCNY, SUPT6H, KLHL12, KPNB1, IFT56, SLC25A19, CLK2, NIPBL, HPS3, MFAP3, CLCN2, CAPZA2, PPP5C, SLC26A2, XRCC2, SEPHS1, SLC37A3, LARP4B, TAF1A, CDK5R1, ZBED4, RNF44, ZBTB9, DHX35, PARD6B, VTA1, ZSCAN12, MED24, SFT2D2, DDX20, COPB2, DEDD, GORAB, GZF1, TCERG1, CBFA2T2, FOXK1, HTATSF1, LARP1, RAB18, CNP, CDC73, CEP63, TUBG2, CHCHD3, TNPO1, PAXIP1, ARHGAP12, KLHL7, ATAD5, SLC9D1, BLTP2, PAIP2, UBQLN4, ATP11A, SLC38A12, SETDB1, KDM1B, CUL2, PEX11B, FKBP9, APPBP2, HUS1, TJAP1, COIL, WDR41, DHX9, COG1, TDRKH, RIMOC1, BTBD3, CANX, CSNK1D, TRIM24, NRF1, UCHL5, HNRNPA2B1, RAB22A, BLZF1, C1D, ADNP, VCF1, ZNF623, NBAS, CLTC, SLU7, RPAP2, AMIGO1, MLH1, CNOT8, CNOT3, PRKCI, MAVS, KIFAP3, INTS7, GOSR2, FAM131A, NUP205, TOP1, COMMD2, PSME3, LRRC59, PRP4K, TAF6, SRP68, POGK, C5orf22, UBR5, ZBTB35, IPO11, KDM5B, CHML, FBXL18, STK24, YIPF5, SLC35B2, TBCCD1, USP39, CRTC2, TAF3, PI4KB, SLC4A2, SPAST, YME1L1, RNFT1, FBXO45, CENPQ, DVL3, SNAPIN, HCN3, SUPT7L, ATXN7L3, PPP2R5D, NSUN2, ZNF84, SH3BP5L, TBL1XR1, DENND4B, UBAP2L, KBTBD2, HDGF, RNF216, TRIM25, TSEN2, CDCA7L, SLC4A1AP, CYB5R3, USP13, CASC3, ARSK, UNG, ENAH, MFSD11, ETF1, RAB10, DDX46, CCNE2, RHEB, MTRR, PAK1IP1, PCID2, PHF20, ISG20L2, BPTF, SUZ12, WDR12, AP2B1, XPOT, ZNF786, UBTF, TUBD1, NUDT5, ANKIB1, PIAS3, ABCF3, GNAI3, YY1AP1, CUL1, HGS, DDX52, ZBTB12, PHF14, ARL8B, NSL1, EFCAB7, SBF1, GON4L, VEZF1, GNA13, JOSD1, PURB, POLG2, SYNCRIP, SLC25A43, CDC42SE1, AGGF1, PRPF18, UPF3A, KDM3B, FAF2, AP3B1, PIGT, FAM53C, ASXL1, KIF3A, POLDIP3, GTF3C2, TM9SF4, TIPRL, ESF1, VEGFA, ACLY, MTIF2, HEATR1, PIP4K2C, CDC27, SRRD, RBM28, SLC25A17, TRIM37, DHRS13, C1GALT1, DCLRE1B, DNMT3B, LSG1, BRD8, ATXN10, HNRNPUL1, TLK2, MOCS3, TTLL12, PTPN12, SNX27, TMCO1, MORC2, STAM, UGGT2, TPP2, CEP72, TTF2, ARHGAP21, AVL9, RNASEH1, CENPF, FAM135A, ADAR, CBX1, HLTF, USP32, MED20, PTER, PAIP1, NVL, TUBGCP3, NCOA6, TMEM79, CEP250, CDYL, UBE2Q1, BLTP3A, EIF4G1, HADHA, TBCD, PDIA6, LUC7L3, NPLOC4, GTPBP4, ARMC10, FASTKD3, SKP2, GNA12, YWHAQ, KIF5B, STXBP3, NRAS, NPEPPS, STK35, ZNF473, CSDE1, HS1BP3, LASP1, ACTL6A, IRF2BP2, SH3PXD2B, RPS6KC1, NUFIP2, PPP1CB, NUP107, KIF14, WDR55, MCM3, BCL9, ECT2, VPS8, CPSF6, E2F3, RRP15, CTNNA1, CSNK1A1, RAD1, MRPL42, NOL10, XPR1, ZNF765, PUS7, DEK, PRKDC, CENPL, CWC22, ACACA, OSGEPL1, EXOC2, PSPH, PIGF, LIG3, ABCC10, ACAP2, SHC1, INTS2, BMI1, CASP2, SLC30A5, EIF2A, MKRN2, SIKE1, UPF2, TMUB2, ZFR, CEP170, SLC35E3, CALU, ANKRD40, PIGX, PRPF38A, DCAF7, FIGNL1, G3BP1, TMEM183A, ZNF480, GEMIN5, SRFBP1, PAK2, CCDC50, UBE2O, SLC35A4, HMGXB3, CUL4A, DNAJC21, KCTD7, GGNBP2, ZNF30, YOD1, ZNF343, SENP5, DBF4B, ZNF207, IPO9, GTPBP2, TRIM45, WDR91, COPG2, OTUD7B, TMEM167A, GGA3, HNRNPU, DNAJC2, SLC17A5, IPO5, NET1, OTUD6B, ZNF746, TYW3, ZNF282, TTC33, ZZZ3, RALGAPB, RBM12, UBTD2, AGPS, WAC, GMEB2, SLC22A5, ZNF605, PIGM, LIN9, ABI1, PRKAG1, ZNF124, ZKSCAN5, RICTOR, DARS2, PIP5K1A, ZNF248, NCAPG2, C17orf58, CUL4B, SART3, NKIRAS2, MAML1, ANP32E, LTAP1, METTL2A, NOL11, MTPAP, ZNF74, TAF2, BRCA1, MLLT10, MYO19, SSR1, GMPS, HNRNPL, PUM2, CDC23, DDX1, GLRX2, PIP4K2B, RUNDC1, DHX8, ATG12, ZFP64, PSMD12, XRN2, TMEM17, ZKSCAN4, SMAP1, ZNF639, LYSMD1, ANKRD16, YTHDF1, TCF20, USP36, ARFGAP3, DSTYK, ZMIZ2, POT1, GATAD2B, MAP3K1, SLC12A7, NCSTN, USP21, C17orf75, AP3D1, GBA1, CCDC134, CAND1, ANKLE2, AGBL5, NUP50, LSM14B, PRKAA1, ACP1, TAF4, ZBTB41, ANLN, MTNAP1, HEATR6, COPA, TOMM40L, VPS45, PARD3, LSM12, DHX40, EIF4ENIF1, CD2AP, FXR1, MASTL, TMEM209, NUP155, DDX42, MTCH1, USP14, HNRNPH1, KPNA4, CBX4, CC2D1B, UBXN2A, NSD1, ALG6, ANKRD26, RPS6KB1, APH1A, PRPF3, TAF1B, URB2, PWWP2A, SMURF2, POU2F1, FAM199X, WDR3, TPR, CCDC47, ZKSCAN3, METTL2B, MFN1, TUG1

Column: mmc1.xlsx-LUAD-Genes
Genes (12): UBE2I, MANSC1, FURIN, GNAI1, BCL2L13, MCCC2, RTN3, RAB13, PLS1, EI24, KLF5, ST13

Column: mmc1.xlsx-LUSC-Genes
Genes (66): RPTOR, TMEM8B, TBC1D20, ITCH, MBTPS1, RFX1, DSTN, GFOD2, KIF1B, PDPK1, MAEA, ZDHHC7, ZER1, QSOX1, NUDC, MYO1D, NPLOC4, RASAL2, AKT2, IFT140, BTBD3, ATP6V0A1, ICMT, USP22, ENTPD6, RALGAPA2, BSCL2, NOL9, CDYL, ATP13A2, ZNF160, DYNC1LI2, PIGQ, OSBPL2, C1orf198, PTPN11, STX3, ATP6AP1, SRC, CTBP1, UBE2V1, MECP2, SLC45A4, ARHGDIA, TMED6, PHF20, MBD5, RALGAPB, IRAK1, SERINC3, GZF1, YTHDF1, CAMTA2, RNPEP, IGSF8, ATP9A, TMEM214, PPDPF, MAPK3, ACD, KIF1C, PSKH1, ZNF213, FLCN, PPP1R11, ADIPOR1

Column: mmc1.xlsx-OV-Genes
Genes (248): FOXK1, GTF3C3, GIGYF2, TSPYL1, C2orf42, ZNF436, ZNF384, FKBP7, CUL3, ZNF529, RSPH3, ZC3H13, STX1A, NDST1, MIOS, HDLBP, TMEM38A, EIF4H, REPS1, ERCC6, MARK4, EID3, ERC1, STRN4, ALDH4A1, FOXJ2, TBP, PXN, MED4, PRR12, ATG16L1, SERTAD2, PTPN11, ZNF142, VPS36, COG3, KCTD7, FOXO4, TRIP12, MAPRE1, SUPT5H, PDZD8, ZNF337, STXBP1, EIF4G3, AGFG1, JMJD1C, TULP3, STRAP, XPO4, MPHOSPH8, PDS5B, APBB2, DNAJC2, NDRG3, BTAF1, PNRC2, USP54, ARHGEF7, TGOLN2, PLEKHM3, SLC7A1, CBL, PEX5, GLTP, PABIR1, ARNT, KIF1B, RCBTB1, ITFG2, ARHGAP19, BRD4, ATP2B1, BRD3, MTR, ZNF638, ADIPOR2, SACS, WBP11, CYTH3, ZNF780A, BAIAP2L1, TP53BP2, AFF4, TMEM209, MRPS5, TEX261, PUM1, MXI1, FBXL18, MED23, RNF216, ATG9A, VTA1, SOCS5, WNT9A, TSTD2, RALGAPB, POLR1A, PTCD1, LPIN3, TNPO3, FBL, PHF12, PAPOLG, LSM14A, HIP1, PCNT, CTNNBL1, DNAJC16, ZNF324, GLCE, STK24, AHDC1, MAP3K4, MTOR, FAM120B, BTRC, ZHX3, PKNOX1, TYW1, ZNF148, DMPK, ANKS6, ORAI2, FKRP, VPS13A, PYGB, CLSTN1, ADO, YME1L1, CCDC142, GTF2F2, ZNF565, TAF1, SON, ZNF212, PHF20, ZNF146, ZNF805, ZSCAN2, CUX1, ZNF394, ATN1, ZNF585A, SSH1, ARHGAP5, COG5, CBLL1, AP3S2, NANP, BICD2, CTDSP2, SEMA4F, SCN4B, AKAP8, GSK3B, ALKBH4, TAF6, GPATCH1, RAB11FIP5, WAC, PRDM15, SUFU, KPNA1, DNAJC5, NUMBL, GARNL3, ZNF8, ZNF383, ZDHHC17, LRCH4, CDK19, PKD1, HNRNPL, TRRAP, ASB1, ZNF507, KPNA3, MAVS, SPEN, ASAP3, LMTK2, PDPK1, CIZ1, CRNKL1, ZNF566, PLD2, TANC1, ESF1, ZNF836, EXOC6B, APAF1, TMEM91, AKT2, ZKSCAN5, PRDM2, RPRD1B, ARID1B, RAD52, UBXN7, SHPRH, MED22, DDHD2, CAB39L, LNX2, PRKRIP1, HIF1AN, SAV1, ZNF12, DCTN1, CLIP3, ITCH, CHD2, PLCG1, BLCAP, GPC1, EPB41L1, ZKSCAN1, AEBP2, ERBB2, PMPCB, MEGF8, ZNF260, UBE3B, AGAP1, TTC21B, CRY1, NFIX, GIGYF1, GLIS2, WNK1, BMPR2, LRCH3, BCLAF1, SAMD4B, MBNL2, LPCAT3, ZNF628, HDAC4, DHX35, UBR4, GGCX, CLCN6, LRSAM1, ZSCAN20, CEP68, AP2A1

Column: mmc1.xlsx-SARC-Genes
Genes (544): NOL11, STAU1, NOP56, PDIK1L, DHX16, THOC1, GRK4, RPS6KB1, EIF4G3, STRN4, CCT6A, STK3, ATAD2, NCAPG, ZBED11, RNF138, BTBD3, ZNF254, SAMD1, USP1, SMC2, ANKRD13C, FBXO43, TCF12, IFT140, EYA3, PRKAR1A, DPH5, GLMN, CWC27, SASS6, AZIN1, TRIM27, TYMS, BTF3L4, MRI1, CBX3, G2E3, MTFR1, ZNHIT6, ZNF286A, FKBP3, ODF2, KRAS, CSPP1, PTK2, EXOC4, RNF11, MEGF8, ZFYVE9, IFT56, BRPF1, SLC35E1, HMGN2, HDAC6, GORAB, WDR3, ZNF473, SNRNP200, ZNF146, MRPL9, TBX2, PRKDC, NANP, KRR1, PXMP4, SLC9D1, GNL3L, ZNF2, NCOA6, SKI, HMGXB3, TNPO2, UBA1, DOT1L, YES1, PRDM2, TMEM201, SECISBP2, RCN2, UBE2V2, MAP3K7, KLC4, CCDC77, WASF2, ZNF681, ZNF251, DCAF7, TARDBP, RABEP1, CCT3, TELO2, ARFGEF1, HNRNPL, UBE2W, CABLES2, DEPDC1, NAA25, TGS1, PHF20, NDRG3, KHSRP, MAVS, TRIT1, ZNF326, PRPF4, FNBP1L, PAK4, SMC5, ZNF669, CRNKL1, TATDN1, INTS3, NME2, GOLGA3, NASP, TTC3, MED26, CHAF1B, RAD18, TRAPPC9, EIF2AK4, LRFN3, SPIN1, ESF1, CEP72, FGD1, NUP107, STMN1, RBM12, DDX55, ZNF85, DHX15, PRPF3, CSE1L, LYPLA1, PAQR8, CSNK1G3, KDM2B, XPO5, TIPRL, RAB5A, GSPT1, TUBB, SSBP3, EFNA3, IQCC, OGG1, AHCY, DSCC1, SFPQ, SLC35B4, KIFC1, ENTPD5, KDM4B, ZBED4, RNPS1, NDEL1, LIN52, GATC, MARK4, PRPF38A, FANCC, PFAS, SPEN, PLCG1, POLE2, SS18L1, SEC22A, CDC27, EXOC5, ZWILCH, UBTF, MTBP, APPBP2, TAF4, PDS5A, TUG1, COIL, UBE2O, LIX1L, NSUN4, DONSON, RNF2, PACRGL, BPTF, RPL4, PUS7, BTBD1, TTC19, CERK, NOL9, DCAF12, CENPH, BUB1B, VPS72, FIP1L1, S100PBP, RNF8, DHX9, HIC2, CRK, ASXL1, ZFAND6, CGGBP1, UBE2G2, PKN2, ARHGAP39, DGCR8, MCM4, MTA1, NME6, TM9SF4, CSNK1E, CARM1, DNMT1, CCNC, ZNF627, CDKAL1, DBF4, ANKLE2, KTN1, TMEM65, CEP192, SCRIB, METAP2, PARS2, TAF11, SLC35B2, INTS1, PHF20L1, MCM3, HNRNPM, CDAN1, CEP78, ZNF436, UCHL5, OSBPL9, MAEA, HAUS6, BRD9, OXSR1, PAFAH1B1, PRIM2, ABCF1, RNF215, MCM8, ZZZ3, RPRD1B, CBX1, MKRN2, TRMT6, GINS1, AKIRIN1, ZBTB35, SEH1L, LRRC41, GEMIN4, NARS2, GNAS, ZNF253, PRPF8, ZNF555, TYRO3, AIRIM, DHX33, DR1, LSM14B, COPS5, TIPIN, PRDM15, DARS2, ITGB3BP, PPAT, PPIL4, HDAC2, TCFL5, DNMT3B, CPSF6, LMNB2, UBE2G1, PTPRA, ATXN10, PREP, RBM12B, MEX3A, ZNF675, MED20, DEPDC1B, CDK19, COPG2, EXOSC10, SF3A1, CDK16, FASTKD3, CSNK1G2, FIRRM, DENR, UBQLN4, CAPN7, TPX2, MTF2, TFDP1, ZMYM1, CENPQ, RPAP2, SNRPD3, NONO, ZNF431, PHACTR4, GLOD4, USP42, NAP1L1, SUMO2, TBC1D5, LRRC40, ANKRD46, ERGIC2, STIL, SNRNP25, PGS1, WRNIP1, HAUS3, HNRNPA2B1, CCNF, NAA35, ERCC8, DDX46, FOXJ3, RRP1B, TSN, ANKFY1, VHL, USP46, RAF1, ELAVL1, TOP2B, YTHDF2, TSR1, CHERP, PJA1, CUL4A, ESCO1, GABPA, ZC3H3, DCAF16, ADNP, GTPBP3, PDE8A, SMAD5, AP3M2, STK35, SRP72, NCBP1, ZNF697, ITCH, SETD5, SMC1A, SNIP1, LRRC1, ANAPC5, XRN2, INTS8, ELK1, LZIC, RPAIN, PHF14, KPNB1, HNRNPR, TERF1, APP, RNF34, TTLL5, CASP2, DCP2, ZMPSTE24, ARL6IP1, GMEB1, LAS1L, FBXO34, SON, SRPK1, POGZ, TAF2, ZNF707, FOXK2, PLAGL2, MIER1, RBBP4, TMEM67, ZNF496, ZNF318, ZNF92, ZNF491, CLK2, DPY19L4, CSNK2A1, HMGCS1, DCAF15, SMARCA4, KIF2A, VTA1, UBE2I, TCEA1, PIGC, BLM, PAICS, HNRNPK, PHB2, RB1CC1, IFT52, SKP2, SERBP1, NSMCE2, MAPK14, FBXO45, PPP2R5D, FANCD2, ZNRF3, METTL9, CDC7, PGAM5, HNRNPUL1, WDHD1, DNAJC16, ZFP82, CAND1, ZSCAN2, POLR3F, KDM4A, GART, NGLY1, RAB2A, TYW2, ILF2, DDX20, UPF3A, RSAD1, POC1B, TTLL1, TRAIP, NSUN2, CNN3, L2HGDH, SEC63, WHR1, USP14, MIB2, ANP32A, RBM10, OTUD6B, PAPOLA, METTL6, LAPTM4B, STRAP, TEX10, POP1, RBM8A, AFG3L2, SQLE, FASN, CEP135, ILF3, KDM1A, CPSF1, LMNB1, AARS2, RMI1, ZNF138, THRAP3, DOCK7, PPP1R8, CDK17, ANKLE1, NCDN, CSDE1, ZNF77, SNX30, ZFP41, CHSY1, ASAP1, EIF1AX, SET, RPL7L1, PCID2, PSMC6, SMG7, USP48, VPS53, MRPS35, NRM, ANO8, ABCD3, HMGN1, POFUT1, ZNF451, RPA1, CBFA2T2, ZFR, SLC25A17, CDC5L, TMEM181, MEAF6, KIF18B, NUF2, MAP2K4, MAST2, TMEM68, G3BP1, WDR5, RIOK1, GINS4, ZNF644, DDX54, SEC23A, HP1BP3, EXTL3, TSEN15, NUP85, CHRAC1, TCF3, SAE1, MBTD1, UTP20, ZNF273, RAD54B, USP33, NLGN2, LCORL, ADSL, UBE4B, TOP1, ZFP64, FPGT, CDCA4, POLE, NECAP1, ERI1, CPNE3, GLO1, DDHD2, MORF4L1, CACYBP, UBR5
